Gene lists read by software from the paper's tables and supplementary files (Rummagene). Names were converted to human gene symbols, whatever the organism studied; row order is not kept.

Genes (6): APP, DHCR24, DHCR7, HMGCR, SQLE, SREBF2
Column: main.nxml--Genes
Caption: quantitatively measured using TB Green Premix Ex Taq II kits (Takara) with specific primers (**Table 1**)  Primer sequences of genes associated with cholesterol biosynthesis and APP cleavageSQLEReverseHMGCRSREBP2DHCR24DHCR7APP

Paper: PMC10173783
